Paper: PMC9956862
Source: Rummagene, which extracts columns of genes from supplementary tables. Genes are given as human symbols even where the study used another organism, and not in the table's order.

Column: genes-14-00404.nxml--Gene
Caption: allele frequency of the frequent BBS6/MKKS allele, c.774delA in Pakistani patients was 24% (14/58) (**Table 2**)  BBS associated variants detected in Pakistani patientsBBS1BBS2BBS3/ ARL6BBS5BBS6/MKKSBBS7BBS8BBS9BBS10BBS12Total
Genes (6): ARL6, BBS1, BBS2, BBS7, BBS9, MKKS
